Paper: PMC11531956
Gene lists read by software from the paper's tables and supplementary files (Rummagene). Names were converted to human gene symbols, whatever the organism studied; row order is not kept.

Column: CAS-115-3729.nxml-TABLE_2-Unnamed_0
Genes (30): AKT2, APC, ARID1A, ATM, BRAF, BRCA1, BRCA2, CCND1, CDKN2A, CHEK2, ERBB2, FBXW7, FGFR1, GNAS, KDM6A, KRAS, MAP2K4, MDM2, MYC, NF1, PALB2, PBRM1, PIK3CA, PTEN, RB1, SMAD4, SMARCA4, SMO, STK11, TP53
